Paper: PMC11099168
Source: Rummagene, which extracts columns of genes from supplementary tables. Genes are given as human symbols even where the study used another organism, and not in the table's order.

Column: 42003_2024_6288_MOESM1_ESM.pdf-1-Unnamed_1
Genes (33): PTX3, VTN, C4A, LBP, C4BPA, SERPINA3, FGA, CD14, PLAT, AGT, ORM1, C3, PLAU, A2M, IL1RN, F11, CRP, CP, SERPINE1, APCS, FGB, FN1, SAA2, ORM2, PLG, SERPING1, SERPINA1, SAA1, HP, C9, FGG, HAMP, HPX

Column: 42003_2024_6288_MOESM3_ESM.xlsx-2_HNF4A_peaks_APPs-Gene_Name
Genes (28): HPX, CD14, FN1, FGA, SAA1, HAMP, ORM1, APCS, ORM2, SERPINE1, VTN, C3, CP, LBP, SAA2, C4BPA, C9, SERPINA1, SERPING1, HP, A2M, PLG, CRP, FGG, FGB, F11, IL1RN, SERPINA3

Column: 42003_2024_6288_MOESM3_ESM.xlsx-3_overview-gene_name
Genes (29): LBP, HAMP, SERPINA1, C3, SERPINA3, ORM1, FGA, HPX, IL1RN, CP, HP, FGB, PLG, FN1, APCS, FGG, C4A, PTX3, CD14, SAA2, VTN, SERPINE1, SERPING1, A2M, CRP, C4BPA, ORM2, F11, C9

Column: 42003_2024_6288_MOESM3_ESM.xlsx-4_HNF4A_motifs-gene
Genes (27): HP, CD14, F11, LBP, HAMP, SERPINA1, SERPING1, APCS, A2M, HPX, SAA1, C9, CRP, FN1, SERPINE1, VTN, CP, ORM1, PLG, FGB, C4BPA, C3, SERPINA3, ORM2, IL1RN, FGA, FGG

Column: 42003_2024_6288_MOESM3_ESM.xlsx-5_PROX1_motifs-gene
Genes (6): C3, SERPINA1, IL1RN, SAA2, HPX, SERPINA3

Column: 42003_2024_6288_MOESM3_ESM.xlsx-6_NFIL3_motifs-gene
Genes (5): HPX, PLG, FGG, FGA, CD14

Column: 42003_2024_6288_MOESM3_ESM.xlsx-7_REVERBA_motifs-gene
Genes (12): HP, C3, CP, SERPINA1, IL1RN, SERPING1, C4BPA, FGG, C9, SERPINE1, LBP, HPX

Column: 42003_2024_6288_MOESM3_ESM.xlsx-8_COUPTFII_motifs-gene
Genes (20): FGA, SERPING1, FN1, CP, IL1RN, VTN, CRP, LBP, FGB, SERPINE1, ORM2, ORM1, SERPINA3, C3, C4BPA, F11, HAMP, HPX, SERPINA1, HP

Column: 42003_2024_6288_MOESM5_ESM.xlsx-Fig_1b-Unnamed_0
Genes (684): DIAPH3, PIK3AP1, CYP3A7, TNFAIP6, IYD, BCL3, IFNGR1, PLPP3, TNFAIP3, MAT1A, RGN, GALNT15, LTF, RBP5, DHRS9, OLFM4, PSCA, LMO2, PDZK1, POLQ, ZWINT, GBP4, SERPIND1, IL1B, CD74, KLF4, CLDN14, NR1I2, FBXO5, SKA1, PPP1R1B, S100P, EBI3, SLC2A14, SIGLEC1, ITGAL, ACSM2A, VSIR, IL1R1, MYBL2, HLF, SRD5A2, PHOSPHO1, HIVEP1, PFKFB1, APOL1, DLGAP5, BTBD19, MMP12, SLPI, RAB26, SERPINB8, DAB1, IL10RA, FAM167A, NR1I3, PPP1R16B, CDCA8, UPP1, KCNQ3, CES3, UGT2B15, PIF1, SLAMF8, ACAA1, TRNP1, HIF1A, GOLGA6L9, HSPB1, UGT1A4, SDR16C5, NDRG2, CA11, IL6, SLC5A9, SNX10, AKR7A3, CEBPD, PLK4, HK1, FCMR, SIRPA, TICRR, FMO5, PLA2G2A, CCDC88B, ENKUR, ARK2C, HSD17B6, HJV, HMMR, GAL3ST1, PLAC8, DHRS13, ESPL1, DNAAF1, ASPM, APOL3, HMGB2, GJB1, BRCA1, TPX2, RBP1, ISM1, C1QTNF7, GBA3, MYO7B, LAPTM5, CIDEC, KDR, SULT1A1, OAS2, NEK2, PHLDA2, GOT1, SLC2A10, MAP2K6, SLC15A3, CYP4F2, SLC39A14, SPOCD1, PRC1, CCDC15, ANGPTL3, MT1X, SSTR2, KIF18B, SLC22A1, MRPS24, CXCL1, ZGRF1, IRAK2, CNKSR2, IER3, STEAP2, IFI44L, FAM20A, TSHZ2, FAM151A, ERAP1, CREB3L3, FANCB, RDH5, F10, TMEM72, ICAM5, SEMG1, OSMR, SCN9A, HPD, LMNB1, TNIP1, BIRC3, GLYAT, SLC51B, TMC8, CYP2A7, DYNLT4, SLC43A2, OAS3, CHST11, CPA4, CRP, FBXO43, PLIN1, IL4R, GBP3, CKAP2L, RASAL3, KIF4A, SCUBE1, MCM8, PTGFR, KHK, CD34, BMAL2, HOMER2, NUF2, FGB, SOD2, LRG1, FAM111A, PLIN5, SIDT1, C11orf91, UGT2B4, RRM2, CCL2, PLXNC1, CAV1, SAA1, IL7, MYBPC1, NCOA7, TROAP, TUBA3E, KYNU, RNF144B, IFITM3, GPRC5B, LAIR1, PAPPA, NR4A1, PHF19, GNMT, GFPT2, CCL8, P2RY6, SERPINC1, CP, UPB1, UGT2B7, SLC1A3, SERPINA4, UGT2B10, CACNA2D1, GK5, HELLS, PRODH2, SLC10A1, PTPRC, SERPINB3, APOA5, ELOVL2, TNFAIP2, PNMA2, KIF17, SCGN, PEBP4, CYP2B6, SHCBP1, IRF6, ALDH1A1, MCM10, IL15RA, ZNF300, CYP2A6, CCR7, STIL, BUB1, DDIAS, CD3E, SLC2A6, PLA2G12B, DTL, CXCL10, MKI67, PTX3, EEPD1, NFE2, TANC2, ATP1A2, HAO1, GNLY, THRSP, KIF11, EME1, C2CD4A, MARCHF3, CXCL8, TM4SF4, ACTR3C, E2F8, CD300E, BDH1, NUSAP1, CDC6, SFTPD, CGNL1, PTGIR, SLC37A2, DAO, KLHDC8B, UGT1A8, SLC39A5, AGXT, NFKB2, LDHB, SLC11A2, TRANK1, DIO1, UNC13A, MELK, FAM111B, PDGFRA, CENPU, SLC7A7, G6PC1, SUSD3, TACC3, LAP3, EDN3, ORM1, RRAD, TMPRSS6, TG, MAB21L4, SLC14A1, NFKBIE, FNDC3B, MRO, XAF1, ATP13A4, TIMP3, GPD1, CCNA2, MYO7A, KIF14, IRF1, BMF, SOX9, IL32, PHYHD1, SDC4, ACBD4, ETV7, MX2, EZH2, WFDC12, BUB1B, NEIL3, CYP3A4, ZNF430, TRIM22, CHST15, FOSB, FABP1, KIF18A, SLC39A8, GSTM4, ITGA7, CRYAB, SELENBP1, PRR15L, EREG, FANCD2, PDZK1IP1, SMLR1, ITGB8, WDR62, CENPE, GSTA1, RMI2, CASP5, TTR, NAMPT, CDK1, MT2A, CYTIP, SLC38A3, MYO3B, HLA-DRA, IGFBP5, PSMB10, MAD2L1, RELB, DNAH5, TRIM54, CEP128, SCN1A, ARG1, STEAP1, ADCY8, LCK, CXCL3, PRRT2, PLK3, OR2I1, PDGFRL, UBD, HRG, CYP1A1, F7, S100A8, RNF175, ARHGAP11B, PIPOX, SPAG5, CMPK1, TK1, SPC25, DRGX, ELF3, SAA4, EHD1, ANKS4B, ATP2A3, CFB, CNKSR3, KIF2C, WWC1, ABCG8, CXCL11, NNMT, MEFV, ESCO2, KRT4, ADAMTS9, DHODH, SLCO1B1, LBP, MT1F, IL18R1, PCDH1, SELENOP, GCH1, LSP1, KIF20B, KIF23, CPNE5, LEAP2, CIP2A, SERPINA3, TLR2, CHN2, TTK, GPT, BRIP1, NABP1, DEPDC1B, SH3TC2, SERF1B, STOM, AMPD3, KIFC1, TUBA3D, CCL20, KIF24, CYP1B1, TMC5, ECHDC3, FOXN4, TSPAN15, TOP2A, CNTNAP1, GPNMB, ORM2, IL33R, CARMIL3, NCAPG2, VWCE, FAM180A, CST7, FANCA, SLC25A4, CENPI, SERPINB4, UGT2A3, CYP4F3, LIPC, MRGPRX3, RASD1, PEG10, KLF2, SOCS3, KNTC1, USP2, TNC, CHTF18, CLSPN, SBSN, TAT, CIITA, ODAM, MYO1G, TFPI2, ACSM2B, DNER, STARD10, KNG1, BEST4, KCTD16, CCDC71L, EGR1, SLC27A5, PNRC1, FANCI, AGXT2, GLYCTK, ANKRD29, GPR132, MYO3A, COXFA4L3, KNL1, SLC25A18, SAMSN1, TM4SF1, S100A9, ERP27, TNFSF14, KRT14, EPHA1, ABCC4, HOGA1, SLC28A1, TMT1B, CYP4B1, CYB561A3, HASPIN, CASP4, TCIM, ENPP6, CHI3L2, KRT16, RBP4, E2F7, GSTA2, SORD, SLC23A1, CLIC4, CA12, VNN2, CYP2C19, OR51E1, ALDH1L1, APOC3, MYLK3, GLRX, SPN, PIGR, DUSP5, CDCA2, PIEZO1, TRO, ALDOB, PDE11A, SMTNL1, HP, SYT12, RGS16, SLC17A4, SOCS1, RUMY4, IL1RN, GLYATL1, VNN1, ATAD3C, GPR37L1, MTUS1, GSTM1, NCAPH, DRAM1, CYP2C9, SAA2-SAA4, FMO2, RGS2, GRAMD1A, CCL15, VCAN, NHERF4, LIMK2, MROH2A, HS3ST3B1, APOC1, ESPN, CCN2, CDC25B, DBP, CYP1A2, MASP1, KLHL5, RDH12, CORO1A, STON1, TGM2, FPR1, ALOX5AP, SNCAIP, REG1A, ALPP, KISS1, ACOX2, IL27RA, PLSCR1, ERCC6L, RAET1E, KRT19, PI3, COL8A1, MT1E, CENPF, CDC7, VIL1, PDZD2, EGR2, SLC17A3, ARHGAP11A, CTSS, UHRF1, TEF, PRF1, BRCA2, EXO1, LCN2, EVA1C, PKLR, BLM, KCNE1, MAP3K8, PLEKHF1, TSPYL2, KIF15, GLS2, IL2RB, TF, IFIT1, AURKB, DHRS3, PCK2, CIT, TNIP3, F13A1, MMP25, NWD1, AKR1B10, ZC3H12A, FN3K, ECT2, GPM6B, SLC67A1, VSTM2L, SMC4, HROB, MMP7, TMEM38A, SPINK1, IGF1, CTSW, HJURP, SERPINA5, NDC80, NFKBIZ, ITGA10, GINS1, CDC20B, ANLN, ICAM1, PARP14, SEMA4B, ANGPTL1, SERPINB7, CRYM, NCAPG, PHEX, DISP3, GRAMD1B, MAP3K5, PSTPIP2, GAD1, DEPDC1, OTC, BAAT, MT1A, CXCL2, FGG, CYP2C8, GATM, MEOX2, SPEF1, CSF1, IL18BP, MAP3K7CL, LRRC31, SULF1, NQO1, RAD54L, SARDH, HMGCS2, SRMS, OR7A5, CPED1, EPHX1, GRHPR, AP1M2, CCL5, CD96, TNFRSF9, PROC, RARRES1, CRIP2, SLC7A2, MAST4, SAA2, SLCO2B1

Column: 42003_2024_6288_MOESM5_ESM.xlsx-Fig_6b-d-IL6
Genes (6): IL1B, CYP3A4, HP, CCL5, FGG, G6PC1

Column: 42003_2024_6288_MOESM5_ESM.xlsx-Fig_S1c-bileacids-gene_name
Genes (108): PAOX, RBP1, PEX12, SULT1B1, LONP2, ABCD3, SLC35B2, CAT, NR3C2, PEX7, FDXR, ALDH8A1, HAO1, PRDX5, GNPAT, NPC1, CYP27A1, NR0B2, HSD3B1, AGXT, CYP46A1, TFCP2L1, AR, PEX16, FADS2, ABCA1, PXMP2, ALDH1A1, SLC29A1, ABCD1, TTR, CROT, SLC27A2, ALDH9A1, APOA1, ABCA6, ATXN1, BMP6, ABCA3, PEX26, ABCG8, SLC67A1, GCLM, AKR1D1, PEX11A, CH25H, ABCG4, IDH2, AQP9, IDH1, IDI1, EPHX2, ABCA5, CYP7B1, LIPE, PHYH, HSD3B7, SLC23A1, PEX13, HSD17B4, PEX11G, SCP2, LCK, CYP7A1, BCAR3, DHCR24, GSTK1, PEX1, ABCA8, BBOX1, HSD17B6, ACSL1, FADS1, PNPLA8, EFHC1, NEDD4, GC, DIO2, SERPINA6, PEX6, ABCA2, NUDT12, ABCD2, NR1H4, AMACR, SLCO1A2, SLC27A5, DIO1, ABCA4, NR1I2, ABCA9, OPTN, ACSL5, CYP8B1, GNMT, PFKM, PIPOX, SOD1, CYP39A1, PEX19, HACL1, SLC23A2, HSD17B11, PECR, RXRA, ISOC1, RETSAT, MLYCD

Column: 42003_2024_6288_MOESM5_ESM.xlsx-Fig_S1c-acuteinflamm-gene_name
Genes (84): MBL2, PRCP, CD163, PTGS2, TNFRSF11A, IL1B, EXT1, PPARG, ICAM1, APCS, TAC1, SIGIRR, BTK, DNASE1, CREB3L3, FFAR3, FFAR2, ACVR1, CTNNBIP1, IL6R, HPR, F12, ADAM8, ELANE, CD6, ORM2, ADORA1, FN1, REG3A, MYLK3, TNFSF4, HP, PARK7, EPO, VNN1, ADCYAP1, F3, ASS1, S100A8, F8, SERPINA3, ORM1, IL31RA, EDNRB, RHBDD3, HLA-E, ANO6, APOL2, C3, HAMP, CRP, SERPINA1, CEBPB, NUPR1, NLRP3, IL6, SAA2, OGG1, SAA1, B4GALT1, PIK3CG, HFE, PLSCR1, C2CD4A, KLKB1, SERPINC1, GATA3, AHSG, TREM1, SERPINF2, SAA4, IL20RB, REG3G, VCAM1, F2, CCR7, IL6ST, ASH1L, ITIH4, ZP3, EIF2AK1, OSMR, LBP, PTGES

Column: 42003_2024_6288_MOESM5_ESM.xlsx-Fig_S1c_xenobiotics-gene_name
Genes (57): CYP1B1, AKR1C3, ALDH1A3, UGT2B4, CYP1A1, AKR1C4, CYP2S1, ADH1A, ADH1B, ALDH3B1, GSTZ1, CYP3A7, GSTO1, UGT2B11, CYP2E1, UGT2B7, GSTM4, GSTA2, UGT2A3, ALDH3B2, MGST1, ADH4, MGST2, GSTA4, CYP3A5, CYP2B6, ADH6, GSTM2, CYP2C19, GSTK1, UGT2B10, UGT2B17, DHDH, CYP2C18, ADH5, MGST3, GSTO2, ADH1C, GSTT2, CYP3A4, GSTM3, UGT1A8, UGT1A6, GSTT1, GSTA1, ALDH3A1, GSTM1, EPHX1, CYP3A43, AKR1C2, UGT2B15, CYP2C8, CYP2C9, UGT1A7, AKR1C1, CYP1A2, UGT1A4
